Paper: PMC3234280
Gene lists read by software from the paper's tables and supplementary files (Rummagene). Names were converted to human gene symbols, whatever the organism studied; row order is not kept.

Column: pone.0028503.s011.xls-Sheet1-Table_S3
Caption: as possible. This strict criteria of 20% of TCGA tumor samples captured 21 genes (**Table S3**)  Ovarian cancer genes with large expression deviation within TCGA data set. Genes with high and low CNV in at least 20% of TCGA data set samples are presented for expression deviations from normal.(XLS)  Click here for additional data file
Genes (20): CCNE1, ATAD2, EPHX2, MAOB, SLC52A2, SST, GOLT1B, EFHC2, NDP, ASF1B, OPLAH, GSTT1, SS18L1, BCAT1, BMAL2, MAOA, SMC4, ECT2, LMO3, LAMP3

Column: pone.0028503.s014.xls-Sheet1-Table_S6
Caption: for each of these genes (Table 3 presents MSKCC data, Tables S2A, S2B and **S6**)  Copy number derived methylation and expression of tumor suppressors and oncogenes. Methylation and expression properties per copy number variation (from both the MSKCC and TCGA data sets) a presented for a curated list of known genes implicated in ovarian cancer or shown to be significant in cancer pathogenesis.(XLS)  Click here for additional data file
Genes (58): DIRAS3, PEG3, CDC25A, SIRPA, CALR, ETV6, CASP9, CD47, KMT2A, ID4, IDH2, KRAS, IDH3A, IDH3B, RB1, MLH1, STAT3, SPARC, AURKA, ERG, PPP2R1A, PIAS3, ITGB1, CDKN2A, PIK3R1, AKT2, PDGFRA, EGFR, MDM4, MYC, MDM2, TMPRSS2, DLEC1, BRCA2, PEA15, PLAGL1, DAB2, WWOX, EIF5A2, OPCML, E2F1, CDK4, NOTCH3, PTEN, IDH1, ERBB2, BRCA1, ATAD2, CD44, ABL1, FGF1, ARID1A, TP53, WFDC2, PIK3CA, RAB25, RPS6KA2, NF1

Column: pone.0028503.s014.xls-Sheet1-Unnamed_6
Genes (54): PPP2R1A, SUZ12, NF1, CD47, MDM4, IDH1, RB1, ITGB1, DLEC1, ID4, TP53, JAK2, KMT2A, CALR, AKT2, PDGFRA, CDKN2A, ARID1A, MLH1, GNAQ, E2F1, PIK3R1, ATAD2, DIRAS3, PTEN, OPCML, FGFR1, EIF5A2, CCNE1, PIK3CA, IDH3G, ABL1, CDC25A, EGFR, STAT3, RPS6KA2, MYC, WFDC2, IDH2, ETV6, PIAS3, CDK4, NOTCH3, MDM2, BRCA2, EED, DAB2, ERBB2, PLAGL1, CASP9, WWOX, TMPRSS2, SMARCA4, IDH3B

Column: pone.0028503.s012.xls-Sheet1-Table_S4
Caption: of 1.25 and −0.50 for high and low copy number variation, respectively (Table 2, **Table S4**)  All genes captured by Wilcoxon rank test based on copy number variation and expression data. Results of Wilcoxon rank test with BH correction of selected genes in ovarian cancer tumor samples from both MSKCC and TCGA data sets. Bold indicate genes captured from both data sets.(XLS)  Click here for additional data file
Genes (145): ZFP69B, RLF, URI1, SF3A3, TMEM147, PPIH, BCAT1, SNX16, POLR2I, UQCRFS1, TRIB1, SNIP1, AAMDC, COX6B1, TPD52, EBP, MRPS12, KIAA0319L, AKR1A1, ZNF573, FFAR2, DNAI7, CAPNS1, TOMM40, ZNF180, DYRK1B, GRHL2, YRDC, NDUFC2, DBNDD2, RBM42, NBN, ANKRD46, PEX11B, GPI, YJU2B, C19orf53, CEBPG, PABPC4, TRIT1, WWP1, UQCRB, PSENEN, CSF3R, HNRNPL, ST3GAL1, RPS15A, SQLE, FBL, SARS2, DLL3, CEBPA, FBXO17, PRDX1, FTSJ1, TYW2, PPT1, ZNF112, CPNE3, INTS8, CCNE1, CYRIB, NDRG1, ETFRF1, ZBTB10, GNL2, NFKBIB, COQ7, UTP11, KHDRBS3, RBM3, BRME1, NFYC, TBCB, GARRE1, ZMPSTE24, GPBP1L1, ZFP36, LGALS14, RNF220, DDX27, INPP5B, LRFN3, EBAG9, KIF2C, SAMD4B, MYCBP, GPATCH1, ARHGAP33, CTPS1, MTSS1, ZMYM4, TERF1, STX10, RASSF8, PSMC4, TRMT1, WASHC5, USF2, ZNF706, PLP2, LSM14A, SIRT2, SPINT2, ANKRD27, ADGRL1, COL9A2, KRAS, AKIRIN1, CKAP2, UBA2, EMC2, ASF1B, PRKACA, TRAPPC3, PSMD8, ENY2, ECH1, AIRIM, ARTN, DNAAF11, MYC, STAU2, PDCD5, PHF20L1, IER2, PLEKHF1, ZNF146, DPY19L4, NDUFS5, PEPD, SIPA1L3, RPS16, SUPT5H, POP4, STAU1, CC2D1A, SPATA31A3, DPH2, PPCS, OXR1, ZNF302, SSPN, PAF1, ZNF529

Column: pone.0028503.s009.xls-Sheet1-Unnamed_1
Caption: 19 ranked as hypomethylated within 10% of the entire normal to tumor ratio distribution (**Table S1**)  MOMA identified hypomethylated and hypermethylated genes in ovarian cancer tumor samples for MSKCC data set. Tumor to Normal methylation ratios are presented for hypomethylated and hypermethylated genes in 42 MSKCC samples from the MOMA platform. All MOMA data can be found in the GEO database (http://www.ncbi.nlm.nih.gov/geo/) for the subseries reference identifier GSE27940.(XLS)  Click here for additional data file
Genes (73): PSMB6, OR8B8, TRHDE, SMARCAD1, NDUFB5, PCDHA8, IRX1, KRTAP10-6, VSX1, NKX3-2, LDHD, KCND1, GATA4, HOXA11, LCN8, GATA5, GJB4, OTX2, COL14A1, H3C3, ALX3, ASZ1, NR4A3, SOX7, GAD2, SLC32A1, CDX2, KCTD8, TRH, SIX3, USP37, NOM1, PGS1, DDN, DCAF4L2, RNPC3, ARHGEF1, HAP1, ZIC4, RUNX3, DMRT1, KCNA4, OXCT2, POU4F2, PCDHA5, HOXA9, RPP25L, EBF3, SND1, ADRA1A, DIO3, SALL1, CAPS, ZIC1, TCF7L1, NEFM, PCDHGA12, CLDN11, ZNF513, FOXD4L1, OSR1, USP17L2, RXFP3, ONECUT1, AMIGO3, HTRA1, PCDHA4, ERH, CGB1, AGAP1, HTR1B, KCNJ8, PHOX2B

Column: pone.0028503.s013.xls-Sheet1-Table_S5
Caption: We investigated altered expression by tumor sample to normal sample expression ratios (Figure 5, **Table S5**)  Predicted genes with copy number variation, methylation and expression for tumor suppressor and oncogene features in both MSKCC and TCGA data sets. Genes predicted from tumor suppressor and oncogene genomic and epigenetic features are shown. Location for each gene and epigenetic and genomic data values are shown. Thresholds used for each individual platform are provided per feature set.(XLS)  Click here for additional data file
Genes (596): ZNF250, ENPEP, HOXB8, MYCBP2, SYNGR4, SERPINA5, TSC22D3, ZNF334, TNRC6B, TNFRSF11B, DLK1, SUN1, RND2, MCM3, PIR, SYNDIG1, G3BP2, TESMIN, PDPR, MYBL1, PDXDC1, MAP4K1, DHCR7, UBE2G1, FHL1, AZIN1, CD47, RIMS2, BDH1, OSBP2, SFTPD, KLK5, DPT, SPINK1, CEBPG, FILIP1L, KCNJ2, CDK16, GUCY1B1, STAT3, ACTL6A, UBE2C, RPL10, LY6E, LRP5, SOX3, ADPRH, UBB, GAL, FBXO17, XBP1, BATF, CAVIN1, EHD2, ZNF528, USP14, ASF1B, CLGN, PPFIBP1, MUC13, CLDN16, RACGAP1, NDC80, MED20, SNIP1, COCH, MCM2, NRAS, CCT6B, ZNF232, TOP3A, JARID2, SLC39A14, MCOLN1, RAD51D, SMURF2, STRN3, PIM1, BUB1B, CDCA8, LY96, PAX6, ERCC4, BOP1, HOXA7, TOP2A, SMPDL3B, IGF2, GSPT1, NAA40, HSF1, CYBRD1, AP2S1, GPRC5A, COL4A1, GGH, FHL3, MTUS1, GABBR1, TTF2, PPIL2, GNG4, LGALS4, P3H1, GPRASP1, TPD52, PYCR3, NARS2, NLE1, GPATCH1, ZNF43, FSTL1, PIK3R1, CXCL10, NR3C2, PRPSAP2, FDFT1, CTSO, PPP1R1A, RPS8, NFYA, SOD3, MMP10, ALDOC, CRLF3, CETN2, ST6GALNAC2, SETDB1, THOC1, NPR3, PEX2, CA8, ENO2, BFAR, CDC42BPB, ZSCAN16, KLHL7, MSH2, ZNF507, RMC1, TM7SF3, NCAPG, NUP54, EMSY, GLG1, CRELD2, PEMT, MAPK1, CDC20, TENT5C, THOC5, AURKA, PBK, GSPT2, FLAD1, EXO1, SNX16, SPOP, RB1, PPP5C, GLRB, EIF5, NLGN1, TIE1, NELFE, BOLA1, TOB2, ZFP69B, GALNT7, MAK, KIF11, ZNF652, RGS20, PPID, CORO2B, KIF2C, ANGPTL4, POLH, RNASEH2A, CLDN10, TYROBP, MARK3, ENOSF1, RB1CC1, GPR12, PRPF31, SQOR, KCNK5, KCTD12, GALE, DLG5, RCAN2, YES1, MOSPD1, CKB, CDR2L, IL22RA1, NECTIN3, VEGFC, HIKESHI, ACD, PPBP, P2RY13, FGF3, PCID2, B9D1, CDK5, CRISP2, LACTB2, TTK, SNX10, ADM2, FKBPL, C1orf21, GPI, STRN4, PLA2G2A, FIP1L1, MED17, SLC17A5, ARHGEF7, SMARCE1, NHERF1, MAOA, RMDN1, WBP4, EGR3, TRAF4, SLC9D1, SST, ALG5, ZNF426, PITPNB, PPT2, LYN, NDUFA3, PCCA, DNAI2, PREP, NSDHL, DOCK1, PSMC5, TMC5, CRIP2, SCRIB, LTBP4, H3-3B, STK24, SZT2, C1QBP, NRTN, MYH10, PRC1, ZWINT, RPS6KA6, CLDN5, ZNF667, INTS13, DNMT3B, HDAC6, MED15, MAP3K8, KLRB1, ASPN, BMAL2, KCNMB4, TRIP13, ECT2, MIS12, STX10, SRI, SLC52A2, CTCF, ING1, CEP55, ZNF8, XK, DCTD, CLCN3, ADSL, SNN, TMSB4Y, MEIS2, TACC3, HSPA14, FGF2, LRRC8E, ACP6, PRKAB2, AIRIM, RAB9A, AGA, THEM6, KCTD9, SYN1, CHMP4A, CENPQ, MMD, SYMPK, UPK1B, PRAME, PPP6R3, UBE2M, CCNB2, ABT1, VPS35, DVL2, EP300, COIL, IGFBP4, PEPD, GSTA3, BIRC5, EIF5A, IFI6, HACL2, GSK3B, UPF1, RPS6KA3, PANX1, SCARF1, TARBP1, CDC25B, WNT5B, EIF4A1, LETM1, STX6, GTPBP2, GRB7, COX7A1, ZNF133, FOXM1, EDEM3, TST, FASN, C7, TRPA1, RHOT1, DCK, MAL, PLA2G12A, COLGALT1, ZNF136, SEC24D, CALB1, SLC4A2, MFHAS1, CABYR, ABCC4, TMEM47, EFS, ZNF230, PPFIA1, SYT11, RECQL5, RASGRP1, DTL, GRIA2, CDKAL1, SRPX, TFDP1, FZD3, AGPAT5, MT1E, DCXR, NMT2, WWTR1, RRN3, FXYD7, ME3, KIFC3, ECHDC3, MSMO1, DUSP21, YWHAH, PPP1R16B, ZNF24, DAXX, CDCA4, APOBEC3B, SIVA1, PRKCI, HAMP, HMBS, IRS2, PRF1, CD52, CTPS1, VEGFA, IGF2BP2, MYO10, TAF15, SAE1, ATP6V1C1, DKKL1, PFDN6, DZIP1, ARHGAP33, KL, BCOR, HOXA1, GATAD2A, SH3BP1, NMU, SCARB2, TFAP2A, AFAP1, HMGA2, THSD1, GINS4, PPP1R13L, KPNB1, DSC2, YEATS4, PRPS2, AGO3, ELP5, YAP1, EZH2, FABP4, PRKAA1, RBM8A, CCL19, MAPK12, E2F3, USP18, SPAG5, COL9A2, GABPA, RAD51AP1, AGPAT1, CLIP3, LSM6, PIP4K2B, BCAS4, DPYSL2, PAFAH1B3, STAG2, NELFA, TIMM44, RPL39L, HMGCS2, MAFF, ELOVL1, TOX, BCL3, CCNA1, MRPL52, LRIG2, EML2, KRT19, NPEPPS, CILP, MAT1A, RNF6, SS18L1, VAMP5, CD320, EIF4EBP1, CDC50A, PROM1, PKIA, PRRG4, PDIA5, ANKRD10, SARM1, CALML4, CLN5, FABP1, MYCL, IGSF3, RPAP1, MBTPS2, RPS9, ATF5, ELOA, CNOT3, RGS5, HOXA4, IGF2BP3, BCAT1, HSPH1, CHORDC1, GTF2F2, CDC45, LIG3, ARRB2, TK1, PORCN, EPB41L2, APOC2, PRKAR1A, ZNF324, SYNGR2, DSN1, ALK, MRPL40, NFE2L3, SPOCK3, NCDN, CDC40, BCL11A, BBS1, ATF3, SALL1, TYMS, ZNF132, ACSBG1, LRP6, C6, ABCC1, MMP9, RAB40B, NUP42, H2AC25, TRMT1, ZMAT5, HES1, BIK, NRBF2, RCN3, TNFAIP1, TBCE, POLR1G, RGS11, PDCD5, SIL1, RIBC2, GSTM5, LIF, FAAP24, ITM2B, NASP, PAK1, MAP1LC3B, PENK, CERS4, SLITRK5, SRSF1, ADA2, ABCC3, CLUL1, SOAT1, DNAH9, DDX39A, PDE6B, SOX9, FGF14, ZNF787, UVRAG, MRPS15, ATP6V0A1, ZNF236, STARD3, SLC2A1, HOXB6, RAB4A, UNC119, MOCS3, PLAAT1, LCMT2, LHFPL6, HMGB2, TM9SF2, TRIM45, KIF23, TPK1, TOR3A, ELK1, HIRA, COX10, ITGB8, TPX2, ZNF14, ZNF223, ERAL1, NOCT, MTMR6, SUV39H2, HBA2, CUL4A, YBX2, ATAD2, PBX2, SNAP29, GDPD5, MLH3, CPB1, APPBP2, MYBL2, RYR1, ANGEL1, MCM10, TRIM33, MRPL58, PABPC1
